Gene lists read by software from the paper's tables and supplementary files (Rummagene). Names were converted to human gene symbols, whatever the organism studied; row order is not kept.

Genes (12): CCL11 CCL2 CCR2 CSPG4 CXCL1 CXCL10 CXCL2 CXCR2 GFAP IL6 IL6R PECAM1
Column: srep25457.nxml--Antibody_against
Caption: days or at room temperature overnight. Details of the primary antibodies are listed in **Table 2**  List of antibodiesCCL2CCL11CCR2CD31CXCL1CXCL2CXCL10CXCR2ER-TR7G-CSFGFAPIba-1IL-1βIL-1R1IL-6IL-6RMyD88NG2S100Vimentin

Paper: PMC4857737
